Paper: PMC12240208
Source: Rummagene, which extracts columns of genes from supplementary tables. Genes are given as human symbols even where the study used another organism, and not in the table's order.

Column: tvst-14-7-5_s002.xlsx-Table_S7-Supplementary_Table_S7_Significant_mediated_protein_markers_associated_with_glaucoma
Genes (19): KLK13, MFGE8, DDAH1, COL9A1, CXCL9, MSTN, SSC5D, IL1RN, AGXT, VWA1, GFRA1, CD46, ANGPTL7, CCL3, ANPEP, TNF, GALNT10, CXCL10, IFNG
